Paper: PMC11659842
Gene lists read by software from the paper's tables and supplementary files (Rummagene). Names were converted to human gene symbols, whatever the organism studied; row order is not kept.

Column: mmc3.pdf-33-F1
Genes (7): ATP5PF, F2, F3, F5, F7, F8, F9

Column: mmc3.pdf-38-G2
Genes (6): BAG6, C6orf47, CLIC1, GPANK1, MSH5, WHR1

Column: mmc3.pdf-60-Unnamed_0
Genes (5): KRT15, KRT3, KRT4, KRT5, KRT7
